Paper: PMC13014305
Gene lists read by software from the paper's tables and supplementary files (Rummagene). Names were converted to human gene symbols, whatever the organism studied; row order is not kept.

Column: v1.xml-Table_1-Immune_cell_marker; v1.xml-Table_2A-Immune_cell_marker; v1.xml-Table_2B-Immune_cell_marker; v1.xml-Table_2C-Immune_cell_marker; v1.xml-Table_2D-Immune_cell_marker_density
Genes (10): CD4 FOXP3 CD163 VSIR HAVCR2 LAG3 CD68 CD274 PTPRC CD8A
